Paper: PMC8693957
Source: Rummagene, which extracts columns of genes from supplementary tables. Genes are given as human symbols even where the study used another organism, and not in the table's order.

Column: mbc-32-ar32-s005.xlsx-Alexidine_Pvalue_0_05_FC_-2-Gene_ID
Caption: Click here for additional data file
Genes (363): ABLIM2 ACRBP ADAM21 ADAMTS5 ADM2 AHDC1 AHR AJUBA AKNAD1 AKR1C1 ALDH1L2 AMBP ANGPTL2 ANKRD1 ANKRD45 APC2 APLF APOL6 ARC ARHGAP32 ARHGAP9 ARK2C ARNT2 ASNS ASPNAT ATF3 AVIL BACH2 BAIAP2L2 BCL6 BDKRB1 BDNF BEAN1 BHLHE40 BIRC3 BLTP3A BMERB1 BTG2 C1orf115 C1orf54 C20orf204 C21orf91 C5AR1 CALCB CAMKK1 CARD9 CARF CARNS1 CARS1 CCDC116 CCDC17 CCDC68 CCDC71L CCL20 CCN2 CDH5 CDKL5 CDKN1A CEBPB CEBPG CEMIP CHAC1 CHD2 CHST12 CIMIP6 CLIP4 CNN1 CNTRL CREB5 CREBRF CTH CXCL2 DAW1 DDIT3 DDIT4 DDR2 DENND3 DISP2 DKK1 DOK7 DUSP10 DUSP2 DUSP4 DUSP5 ECM2 EFNB3 EGR1 EID3 ENTREP1 ERRFI1 ESPNL ETV5 FAM117A FAM167A FBXO32 FGF21 FHL1 FHL2 FIBIN FLRT1 FSTL1 FUT1 FZD10 GADD45A GALNTL6 GARS1 GCLM GCNA GDF15 GDF9 GEMIN6 GPAT3 GPCPD1 GPR158 GPR176 GPR50 GPRC5A GPT2 GRHL1 GRPEL2 H2BC15 H3C4 HCN4 HDAC10 HERPUD1 HES1 HIVEP2 HKDC1 HMOX1 HOXC6 HRH1 HRK HSD17B13 HSPA13 HSPA1B HSPA2 HSPA6 HSPB6 HTRA3 HUS1B IFI30 IFRD1 IGFBP4 IGFL2 IL11 IL12A IL21R IL6 IL7R INHBE INMT INSIG1 IPCEF1 ISL2 ITGB8 IZUMO1 JAG1 JDP2 KCND3 KCNE3 KCNE5 KCNF1 KCNJ2 KCNMB3 KDM7A KIAA0513 KIF21B KLF1 KLF4 KLF5 KLF6 KLF9 KLHDC7B KLHL30 KNDC1 KRCC1 KRT16 KRT17 KRT34 LBH LDLR LEKR1 LHX9 LIN54 LIPH LPXN LRATD2 LRFN1 LRRC3 MAFA MAFF MAFG MAOB MARCHF3 MAST4 MBNL2 MFNG MMP19 MROH8 MSMO1 MT1A MT1B MT1E MT1F MT1G MT1H MT1X MT2A MYOCD NFIL3 NHLH1 NHSL1 NLRP10 NLRP11 NOG NR5A1 NRIP1 NT5E NTN4 NUPR1 NUTM2A OR2A7 OSGIN1 OTUB2 OXCT2 PADI2 PAG1 PAIP2B PCK2 PDP1 PEAR1 PHLDA1 PITX3 PLAC8L1 PLD6 PMAIP1 PNLDC1 POLR1G POPDC2 PPP1R15A PRELID3A PRICKLE1 PRKCE PSAPL1 PSPH PTPRB PTPRCAP PTPRR RAB3A RAG1 RASD1 RASD2 RASL10A RELB RETREG1 RGS9BP RHEBL1 RNF144B RNF19A RNF41 RUNX1 RUNX2 S1PR5 SAMD4A SAT1 SBK3 SCG2 SCN4A SDC4 SERTAD4 SESN2 SH3BGRL2 SH3BP2 SH3BP4 SLC1A4 SLC23A3 SLC2A14 SLC2A3 SLC30A1 SLC38A2 SLC39A10 SLC5A5 SLC6A12 SLC7A11 SLCO1C1 SLFN5 SLITRK5 SMIM1 SNAI2 SOBP SOCS2 SORCS1 SOX2 SPAG8 SPMIP8 SPRY4 SPX SSTR5 STAMBPL1 STARD13 STARD4 STC2 STON1 STX11 SYNE1 SYTL2 SYTL4 TBX20 TCAF2 TCIM TCP10L TEKTIP1 TERT THBS1 TMEM191C TMEM217 TMEM79 TNFRSF10D TNFRSF9 TNFSF4 TP53AIP1 TP73 TRAF1 TRIB3 TRIM54 TSC22D3 TSPAN2 TUBE1 ULBP1 VEGFA VLDLR VWF XKRX YPEL5 ZBTB2 ZC3H12C ZC3H6 ZCCHC8 ZDBF2 ZFP90 ZNF16 ZNF181 ZNF184 ZNF19 ZNF284 ZNF311 ZNF341 ZNF354A ZNF385C ZNF391 ZNF425 ZNF460 ZNF48 ZNF490 ZNF572 ZNF619 ZNF620 ZNF624 ZNF662 ZNF674 ZNF699 ZSCAN21 ZSCAN5B

Column: mbc-32-ar32-s005.xlsx-Alexidine_Pvalue_0_05_FC_-2-Gene_Name
Caption: Click here for additional data file
Genes (372): ABLIM2 ACRBP ADAM21 ADAMTS5 ADM2 AHDC1 AHR AJUBA AKNAD1 AKR1C1 ALDH1L2 AMBP ANGPTL2 ANKRD1 ANKRD45 APC2 APLF APOL6 ARC ARHGAP32 ARHGAP9 ARK2C ARNT2 ASNS ASPNAT ATF3 AVIL BACH2 BAIAP2L2 BCL6 BDKRB1 BDNF BEAN1 BHLHE40 BIRC3 BLTP3A BMERB1 BTG2 C1orf115 C1orf54 C20orf204 C21orf91 C5AR1 CALCB CAMKK1 CARD9 CARF CARNS1 CARS1 CCDC116 CCDC17 CCDC68 CCDC71L CCL20 CCN2 CDH5 CDKL5 CDKN1A CEBPB CEBPG CEMIP CHAC1 CHD2 CHST12 CIMIP6 CLIP4 CNN1 CNTRL CREB5 CREBRF CTH CXCL2 DAW1 DDIT3 DDIT4 DDR2 DDTL DENND3 DISP2 DKK1 DOK7 DUSP10 DUSP2 DUSP4 DUSP5 ECM2 EFNB3 EGR1 EID3 ENTREP1 ERRFI1 ESPNL ETV5 FAM117A FAM167A FBXO32 FGF21 FHL1 FHL2 FIBIN FLRT1 FSTL1 FUT1 FZD10 GADD45A GALNTL6 GCLM GCNA GDF15 GDF9 GEMIN6 GPCPD1 GPR158 GPR176 GPR50 GPRC5A GPT2 GRAMD1B GRHL1 GRPEL2 H2AC15 H2BC15 H3C4 H3C6 H4C12 H4C14 HCN4 HDAC10 HERPUD1 HES1 HIVEP2 HKDC1 HMOX1 HOXC6 HRH1 HRK HSD17B13 HSPA13 HSPA1B HSPA2 HSPA6 HSPB6 HTRA3 HUS1B IFI30 IFRD1 IGFBP4 IGFL2 IL11 IL12A IL21R IL6 IL7R INHBE INMT INSIG1 IPCEF1 ISL2 ITGB8 IZUMO1 JAG1 JDP2 KCND3 KCNE3 KCNE5 KCNF1 KCNJ2 KCNMB3 KDM7A KIAA0513 KIF21B KLF1 KLF4 KLF5 KLF6 KLF9 KLHDC7B KLHL30 KNDC1 KRCC1 KRT16 KRT17 KRT34 LBH LDLR LEKR1 LHX9 LIN54 LIPH LPXN LRATD2 LRFN1 LRRC3 MAFA MAFF MAFG MAOB MARCHF3 MAST4 MBNL2 MFNG MMP19 MROH8 MSMO1 MT-CYB MT-ND3 MT1A MT1B MT1E MT1F MT1G MT1H MT1X MT2A MYOCD NFIL3 NHLH1 NHSL1 NLRP10 NLRP11 NOG NR5A1 NRIP1 NT5E NTN4 NUPR1 NUTM2A OR2A7 OSGIN1 OTUB2 OXCT2 PADI2 PAG1 PAIP2B PAK6 PCK2 PDP1 PEAR1 PHLDA1 PITX3 PLAC8L1 PLD6 PMAIP1 PNLDC1 POLR1G POPDC2 PPP1R15A PRELID3A PRICKLE1 PRKCE PSAPL1 PSPH PTPRB PTPRCAP PTPRR RAB3A RAG1 RASD1 RASD2 RASL10A RELB RETREG1 RGS9BP RHEBL1 RNF144B RNF19A RNF41 RUNX1 RUNX2 S1PR5 SAMD4A SAT1 SBK3 SCG2 SCN4A SDC4 SERTAD4 SESN2 SH3BGRL2 SH3BP2 SH3BP4 SLC1A4 SLC23A3 SLC2A14 SLC2A3 SLC30A1 SLC38A2 SLC39A10 SLC5A5 SLC6A12 SLC7A11 SLCO1C1 SLFN5 SLITRK5 SMIM1 SNAI2 SOBP SOCS2 SORCS1 SOX2 SPAG8 SPMIP8 SPRY4 SPX SSTR5 STAMBPL1 STARD13 STARD4 STC2 STON1 STX11 SYNE1 SYTL2 SYTL4 TBX20 TCAF2 TCIM TCP10L TEKTIP1 TERT THBS1 TMEM191C TMEM217 TMEM79 TNFRSF10D TNFRSF9 TNFSF4 TP53AIP1 TP73 TRAF1 TRIB3 TRIM54 TSC22D3 TSPAN2 TUBE1 TXNIP ULBP1 VEGFA VLDLR VWF XKRX YPEL5 ZBTB2 ZC3H12C ZC3H6 ZCCHC8 ZDBF2 ZFP90 ZNF16 ZNF181 ZNF184 ZNF19 ZNF284 ZNF311 ZNF341 ZNF354A ZNF385C ZNF391 ZNF425 ZNF460 ZNF48 ZNF488 ZNF490 ZNF572 ZNF619 ZNF620 ZNF624 ZNF662 ZNF674 ZNF699 ZSCAN21 ZSCAN5B

Column: mbc-32-ar32-s005.xlsx-CCCP_Pvalue_0_05_FC_-2-Gene_ID
Caption: Click here for additional data file
Genes (712): A1BG ABAT ABCA1 ABCA10 ABCA5 ABHD4 ABL2 ACBD3 ACRBP ACTA1 ACVR1C ACY1 ADAM21 ADAMTS5 ADCY10 ADM2 ADORA1 ADORA2A ADRA1B AFF1 AFF4 AHDC1 AHR AJM1 AJUBA AKNA ALDH1B1 ALDH1L2 ALDH8A1 ALPK3 ANGPTL2 ANKDD1B ANKRD1 ANKRD11 ANKRD37 ANXA2R APC2 APLF APLN APOE APOL3 APOL6 AQP6 ARHGAP32 ARHGAP9 ARHGEF33 ARID5B ARL5B ARNT2 ARSI ASNS ATF3 ATF4 ATOH7 ATP2B2 ATXN7 AVIL B3GALT4 B3GALT6 B3GALT9 B3GNT3 BAAT BACH1 BACH2 BBC3 BCL6 BHLHE40 BIRC3 BLTP3A BMAL1 BMF BMP4 BNIPL BPIFA2 BTG1 BTN3A1 BTN3A2 BTN3A3 C11orf71 C11orf86 C18orf32 C1QL4 C1orf198 C1orf54 C20orf204 C2orf66 C4orf36 CABYR CACNA1D CALCB CALHM2 CALML6 CAMKK1 CARS1 CASS4 CATSPERE CBLN3 CBX4 CCBE1 CCDC116 CCDC121 CCDC13 CCDC146 CCDC154 CCDC17 CCDC186 CCDC62 CCDC68 CCDC71 CCDC71L CCL20 CCN2 CCR1 CCT6B CD14 CD248 CDH5 CDHR2 CDKL2 CDKL5 CDKN1A CEACAM19 CEBPB CEBPG CECR2 CEMIP CFAP53 CFAP58 CFAP70 CHAC1 CHD2 CHDH CHIC2 CHST4 CIART CIDEB CILP2 CISH CLEC18A CLEC18B CLIC4 CLIC6 CLTRN CMYA5 CORIN CPEB2 CPEB4 CPNE5 CPO CRB2 CREB3L1 CREB5 CREBRF CRISPLD2 CSF2RA CSKMT CSRNP2 CTH CTSK CTSS CXCL2 CXCL8 CXXC5 CYP1B1 CYP2U1 DAND5 DAPP1 DBNDD2 DCAF4L1 DDIT3 DDIT4 DDN DDR2 DIO3 DIPK1A DISP3 DKK1 DLL4 DNAJC28 DNHD1 DOLK DRC5 DRP2 DSE DUSP1 DUSP10 DUSP16 DUSP4 DUSP5 DUSP8 EDN1 EDN2 EFCAB12 EFHC2 EFNA3 EGLN3 EGR2 EID2B EIF2AK3 ELFN1 ELL2 ELOVL3 EPAS1 EPC2 EPHB3 EPHX3 ERN1 ERRFI1 ETV2 ETV5 EXT1 F2R FAM110D FAM117A FAM184B FAM194C FAM209A FAM229A FAM43A FAM76B FANCF FBN1 FBXL3 FBXO10 FBXO32 FDXACB1 FES FGF21 FGFBP1 FHL1 FIBIN FLCN FLRT1 FNDC3A FNDC3B FNIP1 FNIP2 FOSB FOSL2 FOXB1 FOXD3 FOXJ2 FOXO3 FOXO6 FRMD6 FRY FRZB FSTL1 FUT1 FZD4 GABRR2 GADD45A GAL3ST4 GALNT3 GALNT5 GARIN1A GARNL3 GARRE1 GARS1 GCM1 GCNA GDF15 GDF6 GDPD1 GDPGP1 GEM GEMIN6 GFPT1 GGT5 GLDC GPR146 GPR158 GPR20 GPR39 GPR50 GPRC5B GPT2 GRB10 GRB14 GRPEL2 GTF2IRD2 H2BC15 HAPSTR1 HBP1 HCN4 HDAC5 HERPUD1 HES1 HES2 HIF1A HIVEP2 HMCN1 HOXA1 HOXC5 HOXC8 HPDL HRCT1 HRH1 HSD17B13 HSPA13 HSPA1A HSPA1B HSPA2 HSPA6 HSPA8 HTR1D HTRA3 HUS1B HYPK ICAM1 IER3 IFI30 IFIT1 IFIT5 IFRD1 IFT70A IFT70B IGFBP4 IGSF1 IL12A IL16 IL17RE IL21R IL22RA1 IL36G IL6 INHBB INHBE INKA1 INMT INSC IPCEF1 IPMK IRAK2 ISL2 ITGA10 ITPRIP IZUMO1 JDP2 JMJD1C JMJD4 JMY KANSL1L KCNE5 KCNJ12 KCNJ14 KCNJ15 KCNJ2 KCNK3 KCNN4 KCTD14 KDM4A KDM6A KDM7A KIAA1217 KIF21B KLF11 KLF15 KLF4 KLF5 KLF9 KLHDC7B KLHL11 KLHL15 KLHL24 KLHL30 KLHL38 KRCC1 KRT15 KRT16 KRT20 KRT34 KRTCAP3 LARGE2 LARP6 LAT2 LATS1 LBH LCMT2 LFNG LIN52 LIN54 LINC02798 LMO4 LMOD1 LOC124904411 LOC400499 LONRF2 LPAR5 LPXN LRFN1 LRFN4 LRRC3 LRRC32 LRRC8C LRRD1 LRRN2 LSMEM1 LTA LVRN LYSMD3 MAFA MAFF MAFG MAG MAP1A MAP3K2 MAP7D2 MAPK15 MBNL2 MED13L MED7 MEF2A MEOX1 MEX3C MGAM MIOX MMAA MMACHC MMP14 MMRN2 MN1 MOSPD1 MSTN MTHFD2 MXD1 MYH15 MYLK4 MYOCD MYORG MYRFL NAAA NAGS NALF1 NAT16 NAV3 NCAM2 NCOA7 NEDD4L NEDD9 NEURL1B NEURL3 NFAT5 NFE2 NFIL3 NHSL1 NIBAN1 NKX2-8 NLRP11 NLRP14 NOG NOTCH3 NOXRED1 NPHS1 NPIPB6 NPTX1 NPY4R NR1D2 NR2C2 NR4A1 NR4A2 NR4A3 NT5E NTN4 NUDT17 NUGGC NUPR1 NXPH3 NYX OLR1 ORAI2 OTUB2 OVCH1 OXCT2 P2RY2 PADI2 PCK2 PDE2A PDGFB PDK4 PDP1 PELI1 PELI2 PFKFB4 PHLDA1 PHLDB2 PIGM PITX3 PLAC8L1 PLAU PLCB1 PLEK PLEKHF1 PLEKHG4B PLPP6 PLSCR3 PMAIP1 PNLDC1 PNRC1 PON1 POPDC2 POU2F3 POU3F2 PPARGC1A PPP1R15A PPP1R3F PRKCH PRMT6 PROB1 PRR36 PRRG3 PSAT1 PSD4 PSPH PTPRB PTPRCAP PXDC1 PYCR3 PYGM RAB3A RAPGEF4 RAPH1 RAPSN RASD1 RASD2 RASL10A RASL11B RBM12 RBM15 RCAN1 REL RELB RFX3 RGMA RGS16 RHEBL1 RHOV RNASEL RND3 RNF144B RNF41 ROPN1L RORC RPS6KA5 RTN4RL1 RUNX1 S1PR5 SACK1E SAMD15 SAMD4A SAPCD1 SAT1 SCG2 SCN1B SCN2B SCN4A SDC4 SEMA7A SEPTIN1 SERPINB5 SESN2 SETBP1 SFT2D3 SGMS1 SH3BGRL2 SH3BP2 SHISA4 SIAH2 SIRT1 SKIL SLC10A5 SLC10A6 SLC12A6 SLC15A2 SLC1A4 SLC1A5 SLC25A25 SLC25A34 SLC26A7 SLC2A14 SLC2A3 SLC38A2 SLC45A2 SLC6A13 SLC6A9 SLC7A1 SLC7A11 SLC9A5 SLCO1C1 SLFN5 SLITRK5 SMIM10L2B SNAI2 SNAI3 SNAPC1 SNORC SOX18 SOX2 SP4 SP6 SPAAR SPATA1 SPATA31F1 SPDYA SPMIP8 SPOCK2 SPRY4 SPSB2 SPX SRPK3 SSTR5 ST14 ST3GAL5 STAP2 STC2 STK40 STX11 STX3 SUOX SYCP3 SYDE2 SYNE1 TAOK3 TBX19 TBX4 TCAF2 TCF4 TCP11L2 TDRD6 TENM2 TES TET1 TEX14 TGIF1 THAP2 THBS1 TIGD3 TIGD5 TINAGL1 TMEM102 TMEM177 TMEM178B TMEM217 TMEM236 TMEM25 TMEM37 TMEM39A TMEM79 TMEM88 TMT1B TNF TNFRSF9 TNFSF4 TNS4 TNXB TOMM40L TP53AIP1 TP73 TPPP TPRA1 TRAF1 TRAPPC3L TRIB3 TRIM2 TRIM36 TRIM74 TRMT10C TRPV3 TSC22D3 TTBK2 TTC36 TUBE1 TUFT1 TXK UFSP1 ULBP1 UNC5B UPK1A USP37 USP53 VEGFA VLDLR WTIP XBP1 XYLT1 YPEL5 ZACN ZBED6 ZBTB10 ZBTB21 ZBTB34 ZBTB42 ZBTB43 ZBTB47 ZC3H10 ZC3H12C ZC3H6 ZCCHC8 ZDBF2 ZFP2 ZKSCAN2 ZNF233 ZNF239 ZNF292 ZNF460 ZNF485 ZNF654 ZNF674 ZNF75A ZNF773 ZNF805 ZSWIM4

Column: mbc-32-ar32-s005.xlsx-CCCP_Pvalue_0_05_FC_-2-Gene_Name
Caption: Click here for additional data file
Genes (727): A1BG ABAT ABCA1 ABCA10 ABCA5 ABHD4 ABL2 ACBD3 ACRBP ACTA1 ACVR1C ACY1 ADAM21 ADAMTS5 ADCY10 ADM2 ADORA1 ADORA2A ADRA1B AFF1 AFF4 AHDC1 AHR AJM1 AJUBA AKNA ALDH1B1 ALDH1L2 ALDH8A1 ALPK3 ANGPTL2 ANKDD1B ANKRD1 ANKRD11 ANKRD37 ANXA2R APC2 APLF APLN APOE APOL3 APOL6 AQP6 ARHGAP32 ARHGAP9 ARHGEF33 ARID5B ARL5B ARNT2 ARSI ASNS ATF3 ATF4 ATOH7 ATP2B2 ATXN7 AVIL B3GALT4 B3GALT6 B3GNT3 BAAT BACH1 BACH2 BBC3 BCL6 BHLHE40 BIRC3 BLTP3A BMAL1 BMF BMP4 BNIPL BPIFA2 BTG1 BTN3A1 BTN3A2 BTN3A3 C11orf71 C11orf86 C18orf32 C1QL4 C1orf198 C1orf54 C20orf204 C2orf66 C4orf36 CABYR CACNA1D CALCB CALHM2 CALML6 CAMKK1 CARS1 CASS4 CASTOR2 CATSPERE CBLN3 CBX4 CCBE1 CCDC116 CCDC121 CCDC13 CCDC146 CCDC154 CCDC17 CCDC186 CCDC62 CCDC68 CCDC71 CCDC71L CCL20 CCN2 CCR1 CCT6B CD14 CD248 CDH5 CDHR2 CDKL2 CDKL5 CDKN1A CEACAM19 CEBPB CEBPG CECR2 CEMIP CFAP53 CFAP58 CFAP70 CHAC1 CHD2 CHDH CHIC2 CHST4 CIART CIDEB CILP2 CISH CLEC18A CLEC18B CLIC4 CLIC6 CLTRN CMYA5 CORIN CPEB2 CPEB4 CPNE5 CPO CRB2 CREB3L1 CREB5 CREBRF CRISPLD2 CSF2RA CSKMT CSRNP2 CTH CTSK CTSS CXCL2 CXCL8 CXXC5 CYP1B1 CYP2U1 DAND5 DAPP1 DBNDD2 DCAF4L1 DCP1A DDIT3 DDIT4 DDN DDR2 DDTL DIO3 DIPK1A DISP3 DKK1 DLL4 DNAJC28 DNHD1 DOLK DRC5 DRP2 DSE DSTNP4 DUSP1 DUSP10 DUSP16 DUSP4 DUSP5 DUSP8 EDN1 EDN2 EFCAB12 EFHC2 EFNA3 EGLN3 EGR2 EID2B EIF2AK3 ELFN1 ELL2 ELOVL3 EPAS1 EPC2 EPHB3 EPHX3 ERN1 ERRFI1 ETV2 ETV5 EXT1 F2R FAM110D FAM117A FAM184B FAM194C FAM209A FAM229A FAM43A FAM76B FANCF FBN1 FBXL3 FBXO10 FBXO32 FCGBP FDXACB1 FES FGF21 FGFBP1 FHL1 FIBIN FLCN FLRT1 FNDC3A FNDC3B FNIP1 FNIP2 FOSB FOSL2 FOXB1 FOXD3 FOXJ2 FOXO3 FOXO6 FRMD6 FRY FRZB FSTL1 FUT1 FZD4 GABRR2 GADD45A GAL3ST4 GALNT3 GALNT5 GARIN1A GARNL3 GARRE1 GAS2L2 GCM1 GCNA GDF15 GDF6 GDPD1 GDPGP1 GEM GEMIN6 GFPT1 GGT5 GJA5 GJC1 GLDC GPR146 GPR158 GPR20 GPR39 GPR50 GPRC5B GPT2 GRB10 GRB14 GRPEL2 GTF2IRD2 H2AC15 H2BC15 HAPSTR1 HBP1 HCN4 HDAC5 HERPUD1 HES1 HES2 HIF1A HIVEP2 HMCN1 HOXA1 HOXC5 HOXC8 HPDL HRCT1 HRH1 HSD17B13 HSPA13 HSPA1A HSPA1B HSPA2 HSPA6 HSPA8 HTR1D HTRA3 HUS1B HYPK ICAM1 IER3 IFI30 IFIT1 IFIT5 IFRD1 IFT70A IGFBP4 IGSF1 IL12A IL16 IL17RE IL21R IL22RA1 IL36G IL6 INHBB INHBE INKA1 INMT INSC IPCEF1 IPMK IRAK2 ISL2 ITGA10 ITPRIP IZUMO1 JDP2 JMJD1C JMJD4 JMY KANSL1L KBTBD4 KCNE5 KCNJ12 KCNJ14 KCNJ15 KCNJ2 KCNK3 KCNN4 KCTD14 KDM4A KDM6A KDM7A KIAA1217 KIF21B KLF11 KLF15 KLF4 KLF5 KLF9 KLHDC7B KLHL11 KLHL15 KLHL24 KLHL30 KLHL38 KRCC1 KRT15 KRT16 KRT20 KRT34 KRTCAP3 LARGE2 LARP6 LAT2 LATS1 LBH LCMT2 LENG9 LFNG LHX1 LIN52 LIN54 LMO4 LMOD1 LONRF2 LPAR5 LPXN LRFN1 LRFN4 LRRC3 LRRC32 LRRC8C LRRD1 LRRN2 LSMEM1 LTA LVRN LYSMD3 MAFA MAFF MAFG MAG MAP1A MAP3K2 MAP7D2 MAPK15 MBNL2 MED13L MED7 MEF2A MEOX1 MEX3C MGAM MIOX MMAA MMACHC MMP14 MMRN2 MN1 MOSPD1 MSTN MT-ND2 MT-ND3 MT-ND5 MT-ND6 MTHFD2 MXD1 MYH15 MYLK4 MYOCD MYORG MYRFL NAAA NAGS NALF1 NAT16 NAV3 NCAM2 NCOA7 NEDD4L NEDD9 NEURL1B NEURL3 NFAT5 NFE2 NFIL3 NHSL1 NIBAN1 NKX2-8 NLRP11 NLRP14 NOG NOTCH3 NOXRED1 NPHS1 NPIPB6 NPTX1 NPY4R NR1D2 NR2C2 NR4A1 NR4A2 NR4A3 NT5E NTN4 NUDT17 NUGGC NUPR1 NXPH3 NYX OLR1 ORAI2 OTUB2 OVCH1 OXCT2 P2RY2 PADI2 PAK6 PALM2AKAP2 PCK2 PDE2A PDGFB PDK4 PDP1 PELI1 PELI2 PFKFB4 PHLDA1 PHLDB2 PIGM PITX3 PLAC8L1 PLAU PLCB1 PLEK PLEKHF1 PLEKHG4B PLPP6 PMAIP1 PNLDC1 PNRC1 PON1 POPDC2 POU2F3 POU3F2 PPARGC1A PPP1R15A PPP1R3F PRKCH PRMT6 PROB1 PRRG3 PSAT1 PSD4 PSPH PTPRB PTPRCAP PXDC1 PYCR3 PYGM RAB35 RAB3A RAPGEF4 RAPH1 RAPSN RASD1 RASD2 RASL10A RASL11B RBM12 RBM15 RCAN1 REL RELB RFX3 RGMA RGS16 RHEBL1 RHOV RIMBP3 RNASEL RND3 RNF144B RNF41 ROPN1L RORC RPS6KA5 RTN4RL1 RUNX1 S1PR3 S1PR5 SACK1E SAMD15 SAMD4A SAPCD1 SAT1 SCG2 SCN1B SCN2B SCN4A SDC4 SEMA7A SEPTIN1 SERPINB5 SESN2 SETBP1 SFT2D3 SGMS1 SH3BGRL2 SH3BP2 SHISA4 SIAH2 SIRT1 SKIL SLC10A5 SLC10A6 SLC12A6 SLC15A2 SLC1A4 SLC1A5 SLC25A25 SLC25A34 SLC26A7 SLC2A14 SLC2A3 SLC38A2 SLC45A2 SLC6A13 SLC6A9 SLC7A1 SLC7A11 SLC9A5 SLCO1C1 SLFN5 SLITRK5 SNAI2 SNAI3 SNAPC1 SNORC SOX18 SOX2 SP4 SP6 SPAAR SPATA1 SPATA31F1 SPDYA SPMIP8 SPOCK2 SPRY4 SPSB2 SPX SRPK3 SSTR5 ST14 ST3GAL5 STAP2 STC2 STK40 STX11 STX3 SUCLA2 SUOX SYCP3 SYDE2 SYNE1 TAOK3 TBX19 TBX4 TCAF2 TCF4 TCP11L2 TDRD6 TENM2 TES TET1 TEX14 TGIF1 THAP2 THBS1 TIGD3 TIGD5 TINAGL1 TMEM102 TMEM177 TMEM178B TMEM217 TMEM236 TMEM25 TMEM37 TMEM39A TMEM79 TMEM88 TMT1B TNF TNFRSF9 TNFSF4 TNS4 TNXB TOMM40L TP53AIP1 TP73 TPPP TPRA1 TRAF1 TRAPPC3L TRIB3 TRIM2 TRIM36 TRIM74 TRMT10C TRPV3 TSC22D3 TTBK2 TTC36 TUBE1 TUFT1 TXK UFSP1 ULBP1 UNC5B UPK1A USP27X USP37 USP53 VEGFA VLDLR WTIP XBP1 XYLT1 YPEL5 ZACN ZBED6 ZBTB10 ZBTB21 ZBTB34 ZBTB42 ZBTB43 ZBTB47 ZC3H10 ZC3H12C ZC3H6 ZCCHC8 ZDBF2 ZFP2 ZKSCAN2 ZNF233 ZNF239 ZNF292 ZNF460 ZNF485 ZNF488 ZNF654 ZNF674 ZNF75A ZNF773 ZNF805 ZSWIM4
